Paper: PMC5926518
Source: Rummagene, which extracts columns of genes from supplementary tables. Genes are given as human symbols even where the study used another organism, and not in the table's order.

Column: IJG2018-8260652.nxml--Name_of_gene
Caption: high-grade cervical intraepithelial neoplasia, most genes are hypermethylated; only three promoter regions are hypomethylated (**Table 1**)  DNA methylation of CIN or cervical cancer in recent studiesSTK31COL17A1Ribosomal DNAEDN3 and EDNRBVIMAJAP1 and SOX17SFRP1 and SFRP4CDKN2AIFN-γSALL3EPB41L3CADM1/MALPAX1DAPK1Keap1GPX3LDOC1RASSFDOC2BMEG3
Genes (11): CDKN2A, COL17A1, DAPK1, DOC2B, EPB41L3, GPX3, LDOC1, PAX1, SALL3, STK31, VIM
